Paper: PMC3008720
Gene lists read by software from the paper's tables and supplementary files (Rummagene). Names were converted to human gene symbols, whatever the organism studied; row order is not kept.

Column: mv-v16-2811.nxml--Unnamed_2
Caption: with p values less than 0.00001 are labeled, and additional information is provided in **Table 2**  Replication of single nucleotide polymorphisms (SNPs) associated with age related macular degeneration (AMD) in the age-related eye disease study (AREDS) genome-wide association study (GWAS) and Replication subjectsNearby geneRIMS3ABCA4CFHR4YOD1OBSCNROBO1-SKIV2LADCYAP1R1ARMS2TEX9CTRB1#METT10D#DCC#FBXO15C3SEZ6LGRID2OR1Q1
Genes (15): ABCA4 ADCYAP1R1 ARMS2 C3 CFHR4 FBXO15 GRID2 OBSCN OR1Q1 RIMS3 ROBO1 SEZ6L SKIC2 TEX9 YOD1
